Paper: PMC13793798
Gene lists read by software from the paper's tables and supplementary files (Rummagene). Names were converted to human gene symbols, whatever the organism studied; row order is not kept.

Column: HUMU-2026-1822472-s001.xlsx-Table_S1_MWS1-1_HAT_VEP-Unnamed_2
Genes (36): ACYP2, ADAMTS14, ATP13A1, ATP8B4, CACNA1B, CALHM4, CRISPLD1, DNAJC3, FARP2, GABRB1, GABRG3, HOMER1, IPCEF1, KAT5, KATNIP, LLGL2, MCM4, MRO, MYCBP2, NR4A1, PDE7A, POLR1A, PSMD4, PTPN21, RNASEH2C, SASH1, SCD5, SHISA9, SLC6A19, SPATA7, ST8SIA1, TRAPPC3L, TSC2, TTC7A, UNC13C, ZEB2

Column: HUMU-2026-1822472-s001.xlsx-Table_S2_MWS2-1_HAT_VEP-Unnamed_2
Genes (35): ALMS1, BRWD3, CACNA2D3, CFAP300, CREB3L2, EDIL3, EEIG2, HDAC11, IGF2BP3, LHFPL3, LRP1B, MAP3K20, NCOA7, NXPE1, NXPE2, PRH1, PRH1-TAS2R14, PRICKLE1, PSMA1, RBFOX1, RCOR1, RGL1, SCGB2B2, SEC24C, SLC35F5, SLIT1, STPG2, TMPRSS15, TRIM72, TULP4, VPS13B, ZBTB24, ZEB2, ZFHX4, ZNF195
